Paper: PMC9282366
Gene lists read by software from the paper's tables and supplementary files (Rummagene). Names were converted to human gene symbols, whatever the organism studied; row order is not kept.

Column: dgac332.nxml--Primer
Caption: Inc. The sequence of the primers used in this study can be found in **Table 3**  List of primersATG13CRLS1CSFUNDC1HOXC8L7LEPMFN1MFN2mt143bpNRF1PARK2PINKPPARGC1ARNU2TCF21VDAC3
Genes (13): ATG13 CRLS1 CS FUNDC1 HOXC8 LEP MFN1 MFN2 NRF1 PPARGC1A PRKN TCF21 VDAC3
